Paper: PMC4402618
Source: Rummagene, which extracts columns of genes from supplementary tables. Genes are given as human symbols even where the study used another organism, and not in the table's order.

Column: ejhg2014139a.nxml--Gene
Caption: thioredoxin interacting protein (TXNIP), a regulator of cellular oxidative stress downregulated by SFA uptake31 (**Table 2**)  Information on the significant CpG sites/island found for proportion of energy intake derived from fat and the top 10 most significant CpG sites/islands found for MUFA/SFA, PUFA/SFA, and (MUFA+PUFA)/SFAProportion of energy intake derived from fatGPS1TAMM41TAS2R13MZB1TXNIPMUFA/SFAALDH3A2MYLK3LOC642852TPPP2RXFP2TMEM80SEMA3GVCAM1KRT73KRTCAP2PUFA/SFACBR1RBCK1ABHD16AKRT23PDE3ANCOA1PCED1AMRPL13AKR7A2FAM154A(MUFA+PUFA)/SFACCNA2LCE1BGBP7DGKIDNTTIP1
Genes (29): ABHD16A AKR7A2 ALDH3A2 CBR1 CCNA2 DGKI DNTTIP1 GBP7 GPS1 KRT23 KRT73 KRTCAP2 LCE1B MRPL13 MYLK3 MZB1 NCOA1 PCED1A PDE3A RBCK1 RXFP2 SAXO1 SEMA3G TAMM41 TAS2R13 TMEM80 TPPP2 TXNIP VCAM1
